Gene lists read by software from the paper's tables and supplementary files (Rummagene). Names were converted to human gene symbols, whatever the organism studied; row order is not kept.

Genes (45): FASN GLYCTK DCXR GALM EPPIN-WFDC6 NANP L2HGDH ADA2 DAO F10 DDO RIDA AGXT VAT1L GPCPD1 PFAS SRR GALT PPAT NUPR1 SORD ACSL3 GSTT2B SLC25A3 GCSH TDO2 GNPNAT1 PAH CTSO SLC25A20 GRHPR GRINA NPC2 ATIC ACADSB ALDH18A1 AMT HPGD ADIPOR1 SLC17A7 ASL GART EPHX1 UGP2 FGGY
Column: NIHMS2019520-supplement-3.xlsx-Sheet1-Unnamed_1

Genes (28): RPL18 RPS2 RPL29 RPS7 RPL23A RPL36 RPL22 RPL27 RPL26 RPS24 RPS27 RPL13 RPS26 RPS18 RPS12 RPS9 UBA52 RPL19 RPL31 RPL27A RPL41 RPL37A RPLP2 RPS8 RPS15 RPL24 RPL6 RPL23
Column: NIHMS2019520-supplement-4.xlsx-CRTC_RNAi-Upregulated_in_CRTC_RNAi

Paper: PMC11402474
